Source: Rummagene, which extracts columns of genes from supplementary tables. Genes are given as human symbols even where the study used another organism, and not in the table's order.

Genes (10): AFP, CD163, CD34, CD68, CGA, KIT, PMEL, SMN1, TFE3, TP53
Column: JCTH-10-072.nxml--Unnamed_0
Caption: 4.3% (Fig. 1). The tumor cells were negative for AFP, CD117, CK, and TFE3 (**Table 3**)  ImmunohistochemistryCount (n/%)AFPHepatocyteKi 67CD34CD163CD68CD117SynCGACKHMB45Melan ASMAS-100TFE3P53

Paper: PMC8845148
